Gene lists read by software from the paper's tables and supplementary files (Rummagene). Names were converted to human gene symbols, whatever the organism studied; row order is not kept.

Genes (15): KRT19, PGLS, COQ2, GAPDH, SLC7A11, COQ6, DHODH, GPX4, PLIN2, PGD, MTTP, GCLC, G6PD, GCLM, COQ9
Column: 41467_2025_68099_MOESM1_ESM.pdf-1-COX2

Paper: PMC12872613
